Paper: PMC5120489 (part 5 of 9)
Gene lists read by software from the paper's tables and supplementary files (Rummagene). Names were converted to human gene symbols, whatever the organism studied; row order is not kept.

Column: 12885_2016_2899_MOESM14_ESM.xlsx-PCF_Amp_Del-Unnamed_264
Genes (13): SLC5A12, GAS2, NELL1, SLC17A6, ANO3, ANO5, BBOX1, SVIP, LUZP2, FIBIN, MUC15, FANCF, CCDC34

Column: 12885_2016_2899_MOESM14_ESM.xlsx-PCF_Amp_Del-Unnamed_267
Genes (5): OR4A5, OR4C12, TRIM48, OR4C13, OR4C46

Column: 12885_2016_2899_MOESM14_ESM.xlsx-PCF_Amp_Del-Unnamed_268
Genes (98): FOSL1, PPP2R5B, TRMT112, SPDYC, FAU, NAA40, NUDT22, CCDC88B, CTSW, LTBP3, PLAAT3, EHD1, CST6, SLC22A9, PLAAT2, RCOR2, PCNX3, DNAJC4, KCNK7, FERMT3, SART1, PLAAT5, TRPT1, SLC22A25, FRMD8, ARL2, SAC3D1, GPR137, ZFPL1, BATF2, DPF2, EFEMP2, MUS81, CDC42BPG, SLC22A11, RASGRP2, GAL3ST3, C11orf68, MRPL49, POLA2, ZNHIT2, CCDC85B, PLAAT4, FKBP2, SIPA1, NAALADL1, ATL3, FIBP, RNASEH2C, SF3B2, PPP1R14B, SNX32, STIP1, OTUB1, BANF1, SCYL1, CDC42EP2, FAM89B, CAPN1, OVOL1, CATSPER1, PRDX5, RPS6KA4, SLC22A12, EIF1AD, SYVN1, MAP3K11, KAT5, TSGA10IP, COX8A, SF1, EHBP1L1, CFL1, MACROD1, MEN1, KCNK4, NRXN2, MARK2, SNX15, RELA, GPHA2, RTN3, SLC25A45, ESRRA, BAD, FLRT1, PYGM, CDCA5, DRAP1, LGALS12, TM7SF2, PLCB3, TIGD3, VEGFB, ATG2A, ZNRD2, SLC22A10, MAP4K2

Column: 12885_2016_2899_MOESM14_ESM.xlsx-PCF_Amp_Del-Unnamed_270
Genes (6): GRM5, NOX4, CHORDC1, NAALAD2, TRIM49, TYR

Column: 12885_2016_2899_MOESM14_ESM.xlsx-PCF_Amp_Del-Unnamed_272; 12885_2016_2899_MOESM14_ESM.xlsx-CBS_Amp_Del-Unnamed_266
Genes (59): RDX, MMP10, MMP7, C11orf52, ALG9, CASP4, PPP2R1B, BTG4, NKAPD1, CFAP68, MMP3, DIXDC1, DDI1, LAYN, DDX10, GUCY1A2, SLN, AASDHPPT, ELMOD1, GRIA4, ZC3H12C, MSANTD4, CUL5, SDHD, HSPB2, MMP20, MMP27, SIK2, POU2AF1, DLAT, POGLUT3, ARHGAP20, MMP1, CASP1, CARD18, CRYAB, PIH1D2, C11orf65, NPAT, POU2AF2, PDGFD, INKA1, ALKBH8, EXPH5, DCUN1D5, ACAT1, MMP13, MMP8, ATM, TIMM8B, FDX1, DYNC2H1, COP1, CWF19L2, TMEM123, CASP5, SLC35F2, KBTBD3, MMP12

Column: 12885_2016_2899_MOESM14_ESM.xlsx-PCF_Amp_Del-Unnamed_273
Genes (245): HMBS, OR8B4, CENATAC, C11orf52, PPP2R1B, EI24, ALKBH8, FDX1, KCNJ1, FXYD2, SPA17, SC5D, BTG4, TTC12, BSX, APLP2, ARHGAP42, PATE1, CRYAB, MMP20, ADAMTS15, ETS1, CNTN5, NKAPD1, ELMOD1, RBM7, IL18, ZPR1, OR8G1, MMP3, DDX6, CBL, RNF26, HEPACAM, PCSK7, CLMP, MSANTD2, PRDM10, OR8D4, JHY, MFRP, DDX10, VWA5A, NLRX1, TIRAP, C2CD2L, YAP1, NPAT, OR8B8, SLN, HTR3B, BLID, NHERF4, NECTIN1, POU2AF1, ACAT1, TEX12, CARD18, OR10G7, ANKK1, OR6T1, CASP5, RDX, OR10G8, ARHGAP32, FEZ1, ADAMTS8, THY1, CUL5, OR8B2, BCO2, USP28, PKNOX2, PHLDB1, CCDC15, SIRAL1, ARHGEF12, BARX2, C11orf65, TMEM225, DCPS, ATM, SIK2, OAF, OR8B12, HYLS1, FLI1, APOA4, JAML, VSIG2, ARCN1, CDON, CFAP68, TECTA, BIRC3, OR10S1, TMEM25, AASDHPPT, PAFAH1B2, SORL1, CASP4, LAYN, VPS11, ABCG4, ATP5MG, NXPE1, OR6M1, TLCD5, APOA1, KCNJ5, OR8B3, CWF19L2, CD3G, SLC37A4, PATE2, RPUSD4, MSANTD4, CD3D, PDGFD, TMPRSS4, MCAM, POU2F3, MMP12, REXO2, ARHGAP20, PUS3, ZBTB44, HYOU1, ST3GAL4, ZNF202, BIRC2, POGLUT3, DDX25, SIDT2, FXYD6, BUD13, ALG9, JRKL, UPK2, SDHD, NNMT, SCN3B, ROBO4, HEPN1, PGR, TP53AIP1, CXCR5, KBTBD3, NFRKB, C1QTNF5, CEP164, SLC37A2, DSCAML1, DYNC2H1, OR8D1, BCL9L, ACRV1, TTC36, HTR3A, ESAM, NXPE4, NCAM1, ZC3H12C, GRAMD1B, FOXR1, CRTAM, COP1, ROBO3, CADM1, SIAE, POU2AF2, CD3E, RPS25, MMP7, GUCY1A2, DIXDC1, BACE1, SCN2B, RNF214, ZW10, OR8A1, APOC3, IL10RA, USP2, MMP1, INKA1, CFAP300, DDI1, OR8D2, PTS, DPAGT1, OR8G5, ZBTB16, OR6X1, FOXRED1, H2AX, MMP13, SLC35F2, MMP10, CASP1, TMEM123, CHEK1, TIMM8B, TMEM45B, GRIK4, TREH, UBASH3B, KMT2A, TRAPPC4, DLAT, C11orf71, SRPRA, OR10G9, GRIA4, FYRD1, TAGLN, TMPRSS13, SCN4B, IFT46, STT3A, OR10G4, EXPH5, PIH1D2, TRPC6, TBCEL, CEP126, TRIM29, HINFP, MPZL3, NRGN, MMP8, PANX3, KIRREL3, APOA5, DRD2, OR4D5, ST14, MMP27, ANGPTL5, TMPRSS5, MPZL2, HSPA8, DCUN1D5, UBE4A, HSPB2

Column: 12885_2016_2899_MOESM14_ESM.xlsx-PCF_Amp_Del-Unnamed_274
Genes (5): OR8D1, OR8B2, OR8D2, OR8G1, OR8G5

Column: 12885_2016_2899_MOESM14_ESM.xlsx-PCF_Amp_Del-Unnamed_275
Genes (293): NNMT, OR8B12, OPCML, TMPRSS5, NPAT, DSCAML1, ARHGAP42, LAYN, IFT46, MAML2, ABCG4, MTNR1B, SLN, CASP5, PGR, B3GAT1, SESN3, CLMP, ROBO3, JAML, POU2AF1, OR10G4, EI24, SLC37A2, SORL1, ANKRD49, MMP3, APLP2, NRGN, MED17, OR8B3, BUD13, NOX4, PDGFD, DDX6, CDON, BCL9L, BLID, ATM, ANGPTL5, NXPE4, BIRC2, GLB1L3, APOA4, RNF26, SCN4B, SIDT2, SMCO4, ELMOD1, THY1, HMBS, OR8G1, PANX1, ZPR1, TMPRSS4, CFAP300, OR4D5, CNTN5, JRKL, POU2AF2, YAP1, TRIM29, OR8B2, OR8D2, TMPRSS13, TIRAP, KCNJ5, RAB38, CD3G, APOC3, ESAM, MMP27, SIRAL1, REXO2, ATP5MG, SPATA19, ARCN1, BTG4, HYLS1, GLB1L2, CASP1, TRIM49, SCN3B, CBL, PANX3, GRIK4, VWA5A, HEPHL1, FEZ1, MFRP, ZNF202, NCAM1, OR10G9, CD3E, CASP4, TMEM25, CXCR5, PATE2, CWF19L2, NKAPD1, DDX25, CUL5, THYN1, MPZL3, DCPS, KDM4D, OR10G7, ALKBH8, BCO2, MCAM, GRIA4, ANKK1, HSPA8, BIRC3, TTC12, DEUP1, RPS25, GUCY1A2, ZBTB16, CADM1, STT3A, ETS1, DPAGT1, ROBO4, VPS26B, NHERF4, INKA1, FDX1, HTR3A, OAF, SLC37A4, CWC15, POGLUT3, DLAT, SCN2B, C2CD2L, KMT2A, ST3GAL4, HINFP, TRAPPC4, PTS, OR10G8, TAGLN, ACAD8, MMP1, OR8D1, BARX2, MMP8, SNX19, CEP164, DYNC2H1, FXYD6, CEP295, SLC35F2, C11orf71, DDI1, MMP20, MMP12, SRPRA, SPA17, PHLDB1, ADAMTS15, CD3D, AASDHPPT, ALG9, RPUSD4, ARHGAP32, HYOU1, MPZL2, UPK2, FAT3, PKNOX2, CEP57, OR6T1, HSPB2, TP53AIP1, C11orf52, CCDC15, TAF1D, CFAP68, IL18, TMEM135, FOXRED1, ENDOD1, MMP10, ST14, SRSF8, PATE1, APOA5, JAM3, ARHGEF12, COP1, FUT4, FOXR1, RDX, H2AX, DIXDC1, ADAMTS8, OR6M1, IGSF9B, POU2F3, USP28, BKGD, MSANTD4, PIWIL4, TRPC6, KBTBD3, NLRX1, NAALAD2, BSX, CTSC, KCNJ1, ZBTB44, CEP126, BACE1, NFRKB, UBE4A, OR6X1, NXPE1, PCSK7, FAM76B, PPP2R1B, TMEM45B, TMEM123, HEPN1, OR8G5, DDX10, RBM7, TLCD5, ZC3H12C, CHEK1, TMEM225, GPR83, APOA1, C1QTNF5, GRAMD1B, MMP13, FYRD1, TECTA, ACAT1, FXYD2, PRDM10, DCUN1D5, TTC36, DRD2, OR8B4, HEPACAM, SIAE, MTMR2, MMP7, OR8A1, PIH1D2, TYR, TEX12, CCDC82, USP2, JHY, PAFAH1B2, AMOTL1, SDHD, SLC36A4, TIMM8B, VPS11, IL10RA, FLI1, TREH, TBCEL, KIRREL3, GRM5, HTR3B, OR10S1, ACRV1, CARD18, CHORDC1, CENATAC, CRYAB, EXPH5, ZW10, SIK2, VSIG2, MSANTD2, SC5D, UBASH3B, OR8B8, RNF214, PUS3, OR8D4, NECTIN1, C11orf65, NCAPD3, ARHGAP20, CRTAM, MRE11

Column: 12885_2016_2899_MOESM14_ESM.xlsx-PCF_Amp_Del-Unnamed_276; 12885_2016_2899_MOESM14_ESM.xlsx-CBS_Amp_Del-Unnamed_270
Genes (22): YBX3, TAS2R8, KLRC3, TAS2R31, TAS2R13, KLRC1, KLRC2, KLRK1, GABARAPL1, PRR4, TAS2R20, TAS2R9, KLRD1, MAGOHB, TAS2R14, TAS2R7, TAS2R19, TAS2R10, PRH2, TAS2R50, KLRC4, STYK1

Column: 12885_2016_2899_MOESM14_ESM.xlsx-PCF_Amp_Del-Unnamed_278
Genes (8): LRRK2, ABCD2, KIF21A, REDIC1, CPNE8, ALG10B, ALG10, SLC2A13

Column: 12885_2016_2899_MOESM14_ESM.xlsx-PCF_Amp_Del-Unnamed_279
Genes (14): CERS5, COX14, SLC11A2, LARP4, HIGD1C, CSRNP2, LETMD1, TMPRSS12, GPD1, LIMA1, TMT1A, ATF1, DIP2B, TFCP2

Column: 12885_2016_2899_MOESM14_ESM.xlsx-PCF_Amp_Del-Unnamed_281
Genes (125): HCFC2, CEP290, SLC17A8, ANKS1B, ACSS3, LTA4H, GARIN6, NEDD1, NTS, KCNC2, ARL1, STAB2, CDK17, FAABTP, TBC1D15, HSP90B1, UTP20, NTN4, VEZT, PHLDA1, KRR1, E2F7, ANO4, OSBPL8, TMPO, TRHDE, TDG, DUSP6, CCER1, SLC6A15, CRADD, TPH2, LIN7A, UBE2N, PLXNC1, METAP2, IGF1, FGD6, CFAP54, CCDC59, MGAT4C, TMTC3, PPP1R12A, PTPRB, SLC25A3, KERA, PMCH, GNPTAB, NDUFA12, ALX1, NAV3, ZFC3H1, CEP83, MYF6, MRPL42, SPIC, TMTC2, NAP1L1, LGR5, EEA1, NUDT4, PPFIA2, TMCC3, METTL25, DEPDC4, EID3, BBS10, GLIPR1L2, PAH, CHPT1, GAS2L3, SOCS2, GLIPR1L1, NUP37, IKBIP, SLC5A8, SYCP3, SCYL2, ELK3, EPYC, ZC3H11D, USP44, POC1B, HAL, GALNT4, SNRPF, PARPBP, LUM, CSRP2, THAP2, APAF1, CCDC38, NT5DC3, ZDHHC17, GLIPR1, NR1H4, GLT8D2, PAWR, RAB21, AMDHD1, NFYB, ASCL1, ATP2B1, DRAM1, KCNMB4, KITLG, BLTP3B, CNOT2, NR2C1, TSPAN19, BTG1, TSPAN8, PTPRR, WASHC3, C12orf42, MYF5, CAPS2, ACTR6, SYT1, MYBPC1, PLEKHG7, RLIG1, LRRIQ1, RASSF9, DCN

Column: 12885_2016_2899_MOESM14_ESM.xlsx-PCF_Amp_Del-Unnamed_283; 12885_2016_2899_MOESM14_ESM.xlsx-CBS_Amp_Del-Unnamed_277
Genes (5): CLIP1, ZCCHC8, KNTC1, HCAR2, RSRC2

Column: 12885_2016_2899_MOESM14_ESM.xlsx-PCF_Amp_Del-Unnamed_285
Genes (99): KPNA3, NHLRC3, FAM124A, TRPC4, SUGT1, COG6, ALG11, NAA16, CAB39L, TPT1, NUFIP1, TSC22D1, LACC1, LCP1, DCLK1, UFM1, HTR2A, PROSER1, CCDC70, CDADC1, FOXO1, GPALPP1, SLC25A15, VPS36, CCNA1, KCTD4, SUCLA2, INTS6, KCNRG, RCBTB2, ALG5, ATP7B, RNASEH2B, MRPS31, CNMD, VWA8, NEK3, ESD, RFXAP, DHRS12, RFC3, CBY2, RCBTB1, DNAJC15, KBTBD6, PHF11, RUBCNL, RGCC, CYSLTR2, PCDH8, MED4, FREM2, CCDC122, THSD1, POSTN, RB1, TRIM13, COG3, LPAR6, WDFY2, MLNR, CSNK1A1L, UTP14C, NEK5, KBTBD7, SERP2, ARL11, ENOX1, CKAP2, FNDC3A, SPRYD7, MAB21L1, SMAD9, SUPT20H, SPART, DGKH, ZC3H13, ITM2B, DLEU7, LRCH1, SOHLH2, MTRF1, ELF1, WBP4, GTF2F2, OLFM4, SETDB2, STOML3, SLC25A30, FAM216B, EPSTI1, NUDT15, EBPL, NBEA, LHFPL6, AKAP11, TNFSF11, EXOSC8, CPB2

Column: 12885_2016_2899_MOESM14_ESM.xlsx-PCF_Amp_Del-Unnamed_286
Genes (90): RUBCNL, KCNRG, TNFSF11, CBY2, KLF12, GTF2F2, ZC3H13, KBTBD6, TSC22D1, LCP1, FNDC3A, PCDH17, DACH1, ITM2B, CKAP2, DGKH, CDADC1, CPB2, LPAR6, MRPS31, DLEU7, NUFIP1, RCBTB1, MTRF1, RB1, KBTBD7, COG6, PCDH20, VWA8, ELF1, CCDC122, DIAPH3, KCTD4, RNASEH2B, NUDT15, KPNA3, PHF11, SUCLA2, GPALPP1, PIBF1, EPSTI1, HTR2A, OLFM4, UTP14C, SPRYD7, KLHL1, FAM124A, LRCH1, NEK3, CYSLTR2, MED4, ENOX1, WBP4, EBPL, TPT1, SUGT1, VPS36, PCDH9, DHRS12, NAA16, ESD, DIS3, CAB39L, COG3, THSD1, CNMD, KLF5, DNAJC15, SERP2, AKAP11, SETDB2, CCDC70, PCDH8, WDFY2, FOXO1, RCBTB2, ALG11, LACC1, NEK5, FAM216B, INTS6, SLC25A30, ARL11, SLC25A15, RGCC, BORA, ATP7B, MLNR, TDRD3, TRIM13

Column: 12885_2016_2899_MOESM14_ESM.xlsx-PCF_Amp_Del-Unnamed_288
Genes (145): MTRF1, COG3, RUBCNL, ALG11, NUFIP1, ALG5, LACC1, UFM1, CAB39L, RFXAP, RCBTB2, SLITRK1, RNASEH2B, LHFPL6, KLHL1, CSNK1A1L, KCNRG, DCT, CCDC70, LRCH1, FNDC3A, SOHLH2, FREM2, CBY2, ITM2B, KLF12, VWA8, SLC25A15, GPC6, PHF11, CCNA1, UTP14C, KBTBD6, NEK3, BORA, DLEU7, OBI1, ARL11, SPRYD7, NDFIP2, SUCLA2, NAA16, TRPC4, GPC5, GPR180, SLITRK5, TGDS, CCDC122, LPAR6, ENOX1, SUPT20H, SERP2, GPALPP1, GTF2F2, EDNRB, DIAPH3, FAM124A, LMO7, CPB2, SLITRK6, STOML3, TSC22D1, WDFY2, EPSTI1, EXOSC8, RB1, ELF1, TPT1, ESD, MRPS31, RFC3, SPRY2, DNAJC15, ZC3H13, VPS36, SETDB2, CDADC1, RAP2A, KPNA3, CLDN10, DHRS12, TDRD3, DACH1, TNFSF11, SLAIN1, PCDH9, RCBTB1, DGKH, UGGT2, CYSLTR2, MBNL2, DCLK1, FOXO1, INTS6, DZIP1, SLC25A30, RBM26, OXGR1, CKAP2, TBC1D4, CLN5, KLF5, RGCC, SUGT1, PCDH20, UCHL3, MLNR, MED4, PCDH17, POU4F1, THSD1, CNMD, ATP7B, KCTD4, DNAJC3, FBXL3, WBP4, PIBF1, AKAP11, COG6, NEK5, LCP1, NUDT15, ABCC4, KBTBD7, SCEL, SPART, KCTD12, DIS3, HS6ST3, FAM216B, SOX21, SMAD9, COMMD6, OLFM4, NHLRC3, PCDH8, TRIM13, PROSER1, HTR2A, EBPL, POSTN, MYCBP2, NBEA, MAB21L1

Column: 12885_2016_2899_MOESM14_ESM.xlsx-PCF_Amp_Del-Unnamed_289
Genes (9): POTEG, OR4K1, OR11H12, OR4K5, OR4Q3, OR4N2, OR4K15, OR4M1, OR4K2

Column: 12885_2016_2899_MOESM14_ESM.xlsx-PCF_Amp_Del-Unnamed_290; 12885_2016_2899_MOESM14_ESM.xlsx-CBS_Amp_Del-Unnamed_284
Genes (5): SCFD1, COCH, G2E3, FOXG1, PRKD1

Column: 12885_2016_2899_MOESM14_ESM.xlsx-PCF_Amp_Del-Unnamed_291
Genes (5): SNX6, EAPP, CFL2, BAZ1A, SPTSSA

Column: 12885_2016_2899_MOESM14_ESM.xlsx-PCF_Amp_Del-Unnamed_292
Genes (56): CFL2, FAM177A1, INSM2, PRKD1, FOXG1, PRORP, TOGARAM1, MIS18BP1, SCFD1, SSTR1, TTC6, PRPF39, RALGAPA1, FANCM, BRMS1L, FSCB, DORIP1, SLC25A21, MBIP, SPTSSA, NUBPL, DTD2, SEC23A, MIA2, ARHGAP5, EGLN3, MIPOL1, HECTD1, PPP2R3C, FKBP3, AKAP6, FBXO33, SRP54, AP4S1, CLEC14A, NKX2-1, NFKBIA, STRN3, PSMA6, KLHL28, NKX2-8, NOVA1, FOXA1, LRFN5, TRAPPC6B, NPAS3, SNX6, HEATR5A, COCH, G2E3, PNN, BAZ1A, MDGA2, EAPP, RPL10L, PAX9

Column: 12885_2016_2899_MOESM14_ESM.xlsx-PCF_Amp_Del-Unnamed_293
Genes (5): LRFN5, FBXO33, KLHL28, FSCB, DORIP1

Column: 12885_2016_2899_MOESM14_ESM.xlsx-PCF_Amp_Del-Unnamed_294; 12885_2016_2899_MOESM14_ESM.xlsx-CBS_Amp_Del-Unnamed_288
Genes (56): DHRS7, GPHB5, AP5M1, ZBTB25, TIMM9, HIF1A, GPR135, PLEKHG3, NAA30, EXOC5, RAB15, PPP1R36, PRKCH, ZBTB1, JKAMP, MAX, DAAM1, SYT16, MNAT1, TOMM20L, KIAA0586, ARID4A, SNAPC1, CHURC1, PPM1A, RTN1, PSMA3, FNTB, KCNH5, SYNE2, TRMT5, PPP2R5E, AKAP5, OTX2, WDR89, FUT8, PCNX4, DACT1, GPX2, SPTB, ESR2, MTHFD1, SLC38A6, ACTR10, L3HYPDH, CDC50B, CCDC198, C14orf39, SIX4, RHOJ, SIX6, SIX1, HSPA2, SGPP1, ARMH4, SLC35F4

Column: 12885_2016_2899_MOESM14_ESM.xlsx-PCF_Amp_Del-Unnamed_295
Genes (104): CDCA4, DEGS2, IFI27, TRAF3, IFI27L2, ANKRD9, TDRD9, PACS2, CLMN, GLRX5, SERPINA1, GSKIP, YY1, ZNF839, TNFAIP2, TMEM121, ASB2, TMEM179, MTA1, MARK3, WDR20, SERPINA10, SYNE3, COA8, CCNK, HSP90AA1, CLBA1, DLK1, CINP, BTBD7, BEGAIN, CKB, TCL1B, PAPOLA, ADSS1, GPR132, FAM181A, EVL, CDC42BPB, WDR25, PPP4R4, LYSET, CYP46A1, SIVA1, ATP5MJ, SETD3, ATG2B, DDX24, KIF26A, GSC, TRMT61A, KLC1, DICER1, CRIP2, AHNAK2, BDKRB1, EXOC3L4, EML1, SLC25A29, BRF1, XRCC3, BDKRB2, PRIMA1, BCL11B, HHIPL1, OTUB2, AKT1, PPP1R13B, NUDT14, CCDC197, UBR7, RCOR1, C14orf180, PPP2R5C, WARS1, SERPINA4, TEDC1, AMN, SERPINA5, SERPINA12, GON7, PLD4, TECPR2, CEP170B, VRK1, SERPINA11, DIO3, IFI27L1, BTBD6, SERPINA3, TCL1A, EIF5, BAG5, SLC25A47, ZFYVE21, JAG2, COX8C, INF2, AK7, UNC79, SERPINA6, CRIP1, DYNC1H1, SERPINA9

Column: 12885_2016_2899_MOESM14_ESM.xlsx-PCF_Amp_Del-Unnamed_297
Genes (16): APBA2, NPAP1, GABRB3, MAGEL2, NDN, NIPA1, UBE3A, GABRA5, OCA2, GABRG3, SNURF, HERC2, MKRN3, ATP10A, GOLGA8G, SNRPN

Column: 12885_2016_2899_MOESM14_ESM.xlsx-PCF_Amp_Del-Unnamed_298; 12885_2016_2899_MOESM14_ESM.xlsx-CBS_Amp_Del-Unnamed_293
Genes (7): NUSAP1, RTF1, NDUFAF1, OIP5, INO80, EXD1, CHAC1

Column: 12885_2016_2899_MOESM14_ESM.xlsx-PCF_Amp_Del-Unnamed_299
Genes (8): SPPL2A, USP8, USP50, TRPM7, GABPB2, HDC, AP4E1, SLC27A2

Column: 12885_2016_2899_MOESM14_ESM.xlsx-PCF_Amp_Del-Unnamed_300
Genes (114): ALDH1A2, MYO5C, MYO1E, ANXA2, DUT, RAB8B, PYGO1, GCNT3, AP4E1, SNX22, MYO5A, ATP8B4, FOXB1, RPS27L, MAPK6, FBN1, AFG2B, SLC12A1, CEP152, PPIB, SLC30A4, TERB2, RORA, DUOX2, CA12, GTF2A2, MYEF2, FBXL22, DTWD1, BCL2L10, C2CD4B, EID1, LIPC, SEMA6D, RBPMS2, SCG3, AQP9, TIPE3, PCLAF, TMOD3, HERC1, NEDD4, RSL24D1, GABPB2, ADAM10, SHF, MINDY2, BLOC1S6, TRIP4, COPS2, DUOX1, TMOD2, GNB5, BNIP2, FGF7, ZNF280D, COXFA4L3, LACTB, LEO1, CSNK1G1, GALK2, CYP19A1, DNAAF4, DMXL2, TRPM7, SLTM, CCNB2, USP8, TEX9, OAZ2, DAPK2, GLDN, CIAO2A, SQOR, CGNL1, GATM, WDR72, UNC13C, PRTG, TCF12, LDHAL6B, FAM81A, SLC28A2, SLC27A2, TPM1, SPPL2A, RNF111, USP50, PIGB, APH1B, CCPG1, C2CD4A, SORD, ONECUT1, DUOXA2, SNX1, SHC4, TLN2, ICE2, USP3, ZNF609, FAM227B, MNS1, RAB27A, VPS13C, HDC, ATOSA, PLEKHO2, DUOXA1, RFX7, LYSMD2, ARPP19, SLC24A5, PIF1

Column: 12885_2016_2899_MOESM14_ESM.xlsx-PCF_Amp_Del-Unnamed_302
Genes (16): ZNF423, AKTIP, SALL1, CHD9, TENT4B, NOD2, RPGRIP1L, BRD7, SNX20, CYLD, HEATR3, NKD1, ADCY7, TOX3, RBL2, CNEP1R1

Column: 12885_2016_2899_MOESM14_ESM.xlsx-PCF_Amp_Del-Unnamed_303; 12885_2016_2899_MOESM14_ESM.xlsx-CBS_Amp_Del-Unnamed_298
Genes (20): NDRG4, ZNF319, CNOT1, ADGRG5, SPMIP8, ADGRG1, ADGRG3, CDH8, DRC7, KIFC3, CCDC102A, CFAP263, GINS3, USB1, CNGB1, MMP15, CSNK2A2, KATNB1, SETD6, CFAP20

Column: 12885_2016_2899_MOESM14_ESM.xlsx-PCF_Amp_Del-Unnamed_305
Genes (6): ZNF821, MARVELD3, PHLPP2, TAT, AP1G1, CHST4

Column: 12885_2016_2899_MOESM14_ESM.xlsx-PCF_Amp_Del-Unnamed_306
Genes (43): BCO1, MLKL, CENPN, MON1B, CDH13, KARS1, HSD17B2, CLEC3A, WDR59, CMC2, CTRB1, ADAMTS18, CTRB2, GAN, BCAR1, TERF2IP, ZFP1, CHST6, RFWD3, MAF, DYNLRB2, ADAT1, NUDT7, CHST5, ZNRF1, GLG1, SDR42E1, MPHOSPH6, C16orf46, LDHD, PKD1L2, CFDP1, GCSH, FA2H, CDYL2, TMEM170A, ATMIN, WWOX, HSBP1, PLCG2, CNTNAP4, GABARAPL2, CMIP

Column: 12885_2016_2899_MOESM14_ESM.xlsx-PCF_Amp_Del-Unnamed_307
Genes (7): RABEP1, DHX33, MIS12, C1QBP, RPAIN, DERL2, NUP88

Column: 12885_2016_2899_MOESM14_ESM.xlsx-PCF_Amp_Del-Unnamed_308; 12885_2016_2899_MOESM14_ESM.xlsx-CBS_Amp_Del-Unnamed_303
Genes (27): TTC19, ADPRM, ARHGAP44, CDRT4, ZSWIM7, FBXW10B, ZNF18, ADORA2B, SCO1, PMP22, HS3ST3B1, MYH1, COX10, HS3ST3A1, MYH3, TRIM16, TBC1D26, ELAC2, MAP2K4, ZNF286A, NCOR1, MYH4, CDRT15, MYOCD, DNAH9, MYH2, TEKT3

Column: 12885_2016_2899_MOESM14_ESM.xlsx-PCF_Amp_Del-Unnamed_309; 12885_2016_2899_MOESM14_ESM.xlsx-CBS_Amp_Del-Unnamed_305
Genes (27): GIT1, EVI2A, ANKRD13B, CORO6, OMG, SLC6A4, NF1, TP53I13, CRLF3, SSH2, COPRS, TEFM, LRRC37B, EVI2B, SUZ12, UTP6, NSRP1, TAOK1, CPD, TMIGD1, ADAP2, EFCAB5, RNF135, ATAD5, BLMH, GOSR1, RAB11FIP4

Column: 12885_2016_2899_MOESM14_ESM.xlsx-PCF_Amp_Del-Unnamed_310
Genes (33): TBC1D3G, DUSP14, CCL3L3, CCL3, CCL3L1, CCL13, C17orf78, TADA2A, CCL7, SPACA3, CCL4L1, TBC1D3B, CCL4L2, CCL2, GGNBP2, HNF1B, TBC1D3C, LHX1, ASIC2, AATF, MRM1, DDX52, MYO19, TMEM98, CCL11, ZNHIT3, CCL4, CCL8, ACACA, SYNRG, TBC1D3, PIGW, CCL1

Column: 12885_2016_2899_MOESM14_ESM.xlsx-PCF_Amp_Del-Unnamed_312
Genes (96): DGKE, SMURF2, LPO, NACA2, RPS6KB1, PPM1D, PECAM1, TLK2, CYB561, CHCT1, DDX5, SMG8, OR4D1, SCPEP1, FTSJ3, C17orf67, USP32, AXIN2, STRADA, RGS9, MRC2, SMARCD2, DHX40, MTMR4, GH1, KCNH6, ERN1, POLG2, OR4D2, TACO1, RNFT1, AKAP1, VEZF1, CCDC47, BRIP1, EPX, DDX42, MSI2, MKS1, COIL, TSPOAP1, TEX14, PTRH2, TEX2, HSF5, ANKFN1, TANC2, MARCHF10, CEP95, RNF43, MAP3K3, MILR1, LIMD2, CLTC, YPEL2, GH2, CA4, CSHL1, TUBD1, CSH2, TBX2, CSH1, GNA13, VMP1, MRPS23, METTL2A, INTS2, SUPT4H1, TMEM100, LRRC37A3, ICAM2, TRIM25, TBX4, EFCAB3, SEPTIN4, SCN4A, CUEDC1, DCAF7, HEATR6, MPO, RAD51C, ACE, PCTP, PRR11, SRSF1, TRIM37, BCAS3, PSMC5, MED13, NOG, APPBP2, DYNLL2, GDPD1, SKA2, CD79B, PPM1E

Column: 12885_2016_2899_MOESM14_ESM.xlsx-PCF_Amp_Del-Unnamed_313
Genes (93): TCF4, FHOD3, DSG1, RPRD1A, ONECUT2, DSG2, ZNF396, EPG5, HDHD2, LIPG, RAB27B, NOL4, DSC3, MAPRE2, MAPK4, DSG3, FECH, SMAD7, CHST9, ME2, TPGS2, ARK2N, STARD6, ELAC1, RPL17, ZNF397, ELP2, SMAD4, TXNL1, DYM, DSC1, ATP5F1A, CDH2, SKA1, CCDC68, DYNAP, RNF125, DTNA, RIT2, CXXC1, SETBP1, C18orf21, SYT4, SLC25A52, SIGLEC15, ACAA2, AQP4, GALNT1, PSTPIP2, MRO, KLHL14, KATNAL2, MBD2, PIAS2, B4GALT6, CTIF, MOCOS, POLI, TRAPPC8, NARS1, TTR, ELOA2, ARK2C, GAREM1, C18orf32, KIAA1328, C18orf54, MEP1B, MBD1, ZNF24, CCDC178, DSG4, MEX3C, IER3IP1, ST8SIA5, DSC2, SMAD2, CFAP53, ST8SIA3, SLC39A6, SLC14A1, ZBTB7C, INO80C, PIK3C3, WDR7, HAUS1, SLC14A2, MYO5B, DCC, CELF4, RNF138, ASXL3, ZSCAN30

Column: 12885_2016_2899_MOESM14_ESM.xlsx-PCF_Amp_Del-Unnamed_314
Genes (94): ME2, CFAP53, MALT1, DSEL, ZNF516, VPS4B, CCDC68, ATP9B, GALR1, NFATC1, KDSR, POLI, WDR7, CBLN2, ALPK2, TXNL4A, PTGR3, ZNF236, CPLX4, MEX3C, STARD6, TIMM21, LMAN1, SEC11C, SMIM21, ZNF407, PHLPP1, TXNL1, SERPINB3, CNDP2, DIPK1C, RAB27B, CCDC102B, ATP8B1, CDH19, FECH, DYNAP, RNF152, TNFRSF11A, SERPINB11, GRP, CXXC1, MBP, TSHZ1, BCL2, SLC66A2, CTDP1, MAPK4, SOCS6, SERPINB12, CD226, CCBE1, CDH7, RELCH, ZNF532, ADNP2, PARD6G, MYO5B, TMX3, SALL3, SERPINB2, SERPINB13, SMAD4, ST8SIA3, PMAIP1, FBXO15, SKA1, RTTN, DOK6, CYB5A, NARS1, SERPINB8, MRO, SERPINB5, RAX, NEDD4L, RBFA, SERPINB4, MBD2, SERPINB10, NETO1, KCNG2, MBD1, C18orf54, CDH20, ZCCHC2, SERPINB7, DCC, ELAC1, PIGN, ONECUT2, CNDP1, TCF4, MC4R

Column: 12885_2016_2899_MOESM14_ESM.xlsx-PCF_Amp_Del-Unnamed_315
Genes (12): CD226, DOK6, CDH7, DSEL, TMX3, CDH19, RTTN, NETO1, CCDC102B, SERPINB8, SOCS6, CBLN2

Column: 12885_2016_2899_MOESM14_ESM.xlsx-PCF_Amp_Del-Unnamed_316
Genes (10): RBFA, SLC66A2, PARD6G, SALL3, ATP9B, CTDP1, NFATC1, TXNL4A, KCNG2, ADNP2

Column: 12885_2016_2899_MOESM14_ESM.xlsx-PCF_Amp_Del-Unnamed_317
Genes (433): OR7A10, TYK2, SWSAP1, MIER2, PLPPR2, GIPC1, ELOF1, ATCAY, PIN1, F2RL3, FSD1, MAP2K2, CD320, ZNF560, TNFSF9, CD209, CYP4F22, GET3, ZNF491, S1PR5, ZNF564, ZNF414, CLPP, RDH8, CAMSAP3, FGF22, QTRT1, ZNF317, NFIC, CIB3, SMIM7, ZNF426, POLRMT, C3, OR7G1, ZNF555, ZSWIM4, GIPC3, ANGPTL6, SAFB2, EPOR, TLE6, ZNRF4, ASF1B, TIMM29, ZNF627, SNAPC2, SLC39A3, CHAF1A, ZNF554, CSNK1G2, DNASE2, DENND1C, OR1M1, PLIN3, TPM4, SGTA, DUS3L, YJU2B, CFD, EBI3, PIP5K1C, ACSBG2, MED16, COL5A3, PTGER1, OAZ1, MBD3, SEMA6B, MIDN, CCL25, ZNF333, PSPN, P2RY11, FSTL3, AMH, ECSIT, ZNF136, PTPRS, EVI5L, MFSD12, OR4F17, OR7C1, TECR, ATP5F1D, EFNA2, GADD45GIP1, LRRC8E, KISS1R, MCEMP1, SAFB, MKNK2, OR7A5, ZNF763, GADD45B, CALR3, PLIN4, AZU1, LSM7, CHERP, SHD, RANBP3, DNM2, MRPL54, ARHGEF18, LDLR, SPC24, OR7A17, RFX2, RPL36, ANKRD24, ACP5, BRME1, PRKACA, STAP2, PPAN, MICOS13, TIPE1, ARHGAP45, EEF2, KANK3, VAV1, HOOK2, DOCK6, SIN3B, BRD4, NANOS3, PPAN-P2RY11, STXBP2, CATSPERD, MUC16, GZMM, MCOLN1, FUT5, RETN, RAD23A, NACC1, FZR1, TMIGD2, PRTN3, TRAPPC5, RNF126, RLN3, TNFSF14, GCDH, RPS28, SIRT6, VMAC, FCER2, ATG4D, APC2, PNPLA6, MATK, KDM4B, ZNF443, PIAS4, ARID3A, CERS4, TMEM38A, AKAP8, REEP6, IL27RA, OR10H3, ZNF625, ZNF709, PEAK3, DNMT1, RPS15, ICAM3, FEM1A, CDC37, TEKTL1, OR7E24, MLLT1, CTXN1, FUT3, GPR108, GPX4, FAM32A, LYL1, NMRK2, OR7G3, MBD3L1, UBL5, SMARCA4, ADGRE3, MEX3D, WDR18, ANGPTL4, CDKN2D, YJU2, ZBTB7A, SHC2, PDE4A, CDC34, TICAM1, EPHX3, DDX39A, CPAMD8, CACNA1A, ICAM5, SH3GL1, TRMT1, ABHD17A, NOTCH3, TNPO2, CREB3L3, PRKCSH, CAPS, LONP1, MOB3A, DHPS, THOP1, ILF3, CARM1, CYP4F2, NDUFA7, PALM, HMG20B, ZNF490, APBA3, EIF3G, CNN2, SYDE1, CIMAP1D, CYP4F3, OR10H5, ZNF439, GNA11, ABCA7, ONECUT3, ZNF556, DNAJB1, CYP4F11, ELANE, TLE5, FAM174C, ZNF77, MED26, TBXA2R, CLEC4G, STK11, SBNO2, JSRP1, CELF5, SH2D3A, AKAP8L, SPPL2B, SCAMP4, CACTIN, AP1M1, ARRDC5, DAND5, TMPRSS9, OR7D2, ATP8B3, SLC25A41, RNASEH2A, RFX1, HCN2, OR7D4, ZNF433, KANK2, RAB3D, PCSK4, ZNF561, ICAM4, OR10H2, OR2Z1, STX10, SLC25A23, PRAM1, PGLYRP2, DPP9, ZNF563, ICAM1, BSG, HNRNPM, ZNF442, TIMM13, MISP, UHRF1, FBXL12, PKN1, ZNF177, CYP4F12, ZNF266, GRIN3B, WIZ, KLF16, TIMM44, SAMD1, OR7G2, MYO1F, AP1M2, ADAMTS10, TSPAN16, MRPL4, OR10H4, ZNF559, NDUFA11, ZNF558, PRG2, ZNF441, OLFM2, ZNF20, YIPF2, INSR, RAB8A, C19orf44, CRB3, ELAVL3, FARSA, TPGS1, ZNF700, SLC35E1, ZNF653, NDUFB7, UBXN6, EPS15L1, NDUFS7, ZNF440, PLIN5, ZNF791, C19orf53, DIRAS1, IER2, BEST2, MYDGF, CIRBP, FUT6, TMEM259, ZNF121, ZNF57, ZNF799, CYP4F8, RTBDN, GTF2F1, ALKBH7, DOHH, TCF3, TMEM205, MBD3L2, ZNF699, ADGRE1, WDR83OS, NFIX, CNN1, SLC1A6, HACL2, OR10H1, ZNF562, ZNF44, ZNF823, KRI1, S1PR2, PEX11G, SLC44A2, ADAMTSL5, S1PR4, TMED1, RGL3, WDR83, KEAP1, BTBD2, TLE2, PLEKHJ1, FDX2, PCP2, LRG1, CLEC4M, IZUMO4, ADAT3, HSD11B1L, HSH2D, OR7C2, GNG7, NWD1, SYCE2, ADGRL1, MAP2K7, GAMT, PTBP1, DAZAP1, ZFR2, TRIP10, RAVER1, NRTN, CD70, ADGRE2, MAST1, GNA15, CC2D1A, SAXO5, DOT1L, TRIR, FBN3, JUNB, UQCR11, NCLN, ZNF358, CASP14, OR1I1, PRDX2, PODNL1, MARCHF2, C19orf25, SPMAP2, DAPK3, ZNF69, FBXW9, MPND, PLPP2, REXO1, LMNB2, KHSRP, XAB2, KLF1, TJP3, RAX2, KLF2, ACER1, ZNF557, RAB11B, R3HDM4, MAN2B1, SF3A2, MADCAM1, CALR, CBARP, AP3D1, POLR2E, ELAVL1

Column: 12885_2016_2899_MOESM14_ESM.xlsx-PCF_Amp_Del-Unnamed_318
Genes (21): ZNF383, ZNF420, ZNF146, ZFP82, ZNF585B, ZNF260, ZNF566, ZNF529, ZNF345, ZNF875, COX7A1, ZNF790, ZNF382, ZNF568, ZNF567, CAPNS1, ZNF565, ZFP14, ZNF829, ZNF585A, ZNF461

Column: 12885_2016_2899_MOESM14_ESM.xlsx-PCF_Amp_Del-Unnamed_319
Genes (25): PSG4, CNFN, PSG5, ETHE1, LYPD3, PSG2, PSG6, PRR19, CXCL17, PSG9, TEX101, MEGF8, ZNF575, TMEM145, CEACAM1, PSG8, CEACAM8, PSG7, LIPE, PSG1, CD177, PHLDB3, PSG11, PAFAH1B3, PSG3

Column: 12885_2016_2899_MOESM14_ESM.xlsx-PCF_Amp_Del-Unnamed_320
Genes (16): SNPH, TMEM74B, SIRPD, PSMF1, FAM110A, PDYN, FKBP1A, SCRT2, SLC52A3, ANGPT4, SIRPG, SIRPA, SIRPB1, NSFL1C, RSPO4, SDCBP2

Column: 12885_2016_2899_MOESM14_ESM.xlsx-PCF_Amp_Del-Unnamed_322
Genes (17): NRIP1, RBM11, SAMSN1, LIPI, BAGE5, C21orf91, BAGE3, BTG3, NCAM2, CHODL, TMPRSS15, CXADR, HSPA13, USP25, TPTE, BAGE4, BAGE

Column: 12885_2016_2899_MOESM14_ESM.xlsx-PCF_Amp_Del-Unnamed_323
Genes (22): C1QTNF6, APOL2, APOL3, RAC2, CACNG2, IFT27, PVALB, APOL4, NCF4, APOL1, CSF2RB, TMPRSS6, TST, FOXRED2, MPST, KCTD17, IL2RB, CIMIP4, SSTR3, EIF3D, TXN2, MYH9

Column: 12885_2016_2899_MOESM14_ESM.xlsx-PCF_Amp_Del-Unnamed_324
Genes (20): RBX1, DNAJB7, MIEF1, GRAP2, ADSL, MCHR1, EP300, ST13, TNRC6B, SLC25A17, ATF4, L3MBTL2, CACNA1I, XPNPEP3, RPS19BP1, MRTFA, SGSM3, SACK1F, ENTHD1, MGAT3

Column: 12885_2016_2899_MOESM14_ESM.xlsx-CBS_Amp_Del-Unnamed_1
Genes (149): UBIAD1, ICMT, CA6, ACOT7, CPTP, AGRN, RBP7, SLC2A5, MXRA8, SDF4, TNFRSF8, HES5, SKI, CLCN6, PLCH2, THAP3, OR4F29, SLC2A7, SAMD11, ATAD3C, EXOSC10, MTHFR, PRDM16, TNFRSF25, MASP2, GNB1, SLC35E2B, GABRD, RERE, WRAP73, PARK7, MEGF6, MORN1, HES2, GPR153, PER3, TAS1R3, FBXO44, NPHP4, NPPB, PRXL2B, PANK4, TMEM201, TP73, CIROZ, UBE4B, MRPL20, TARDBP, DVL1, MIB2, VPS13D, CAMTA1, SLC45A1, FBXO6, CORT, OR4F3, TNFRSF1B, MIIP, CCDC27, TMEM52, OR4F16, ATAD3A, PRKCZ, CALML6, KCNAB2, ISG15, FBXO2, NOL9, FAAP20, AJAP1, PIK3CD, CDK11B, NADK, ENO1, ESPN, VWA1, UTS2, RER1, TNFRSF4, PLOD1, PHF13, TTLL10, ACTRT2, PEX14, MMEL1, MTOR, TNFRSF14, H6PD, CCNL2, UBE2J2, TMEM240, MFN2, CASZ1, SPSB1, CFAP74, HES4, PUSL1, AURKAIP1, SRM, NMNAT1, HES3, MMP23B, SLC25A33, C1orf174, NPPA, KIAA2013, ACAP3, CEP104, C1QTNF12, ANGPTL7, AGTRAP, DFFA, VAMP3, RNF207, SCNN1D, TNFRSF18, LZIC, DFFB, CLSTN1, ATAD3B, GPR157, OR4F5, PGD, SSU72, MAD2L2, KLHL17, TNFRSF9, ERRFI1, DRAXIN, CHD5, NOC2L, KLHL21, B3GALT6, TPRG1L, PEX10, C1orf159, ARHGEF16, RPL22, DNAJC11, TAS1R1, CDK11A, LRRC47, INTS11, PLEKHN1, ZBTB48, DISP3, CTNNBIP1, KIF1B, PLEKHG5

Column: 12885_2016_2899_MOESM14_ESM.xlsx-CBS_Amp_Del-Unnamed_4
Genes (116): BMP8B, DLGAP3, C1orf50, MED8, GJA9, RHBDL2, CLDN19, ZFP69B, GJB3, EXO5, SNIP1, AGO4, GUCA2B, RIMS3, MYCBP, STK40, PSMB2, MNMIP1, AKIRIN1, MTF1, KIAA0319L, ZNF691, MEAF6, NT5C1A, SLC2A1, GNL2, EBNA1BP2, CFAP57, PABPC4, RSPO1, ZMPSTE24, TFAP2E, MPL, HIVEP3, CTPS1, KCNQ4, ZMYM1, PTPRF, CDCA8, CSF3R, MACF1, COL9A2, MAP7D1, NFYC, C1orf210, ADPRS, CDC20, TMEM125, FOXJ3, SFPQ, OSCP1, TIE1, ZC3H12A, C1orf122, FHL3, ZNF684, P3H1, TEKT2, MYCL, GJB4, CLSPN, GJB5, ZMYND12, SMIM12, GJA4, RIMKLA, AGO1, SCMH1, UTP11, PPIH, TRAPPC3, MRPS15, NDUFS5, THRAP3, POU3F1, SZT2, ZMYM4, RRAGC, DNALI1, GRIK3, HPCAL4, ZMYM6, GUCA2A, YBX1, CAP1, EPHA10, YRDC, OXCT2, ELOVL1, PPT1, CITED4, ZFP69, INPP5B, EDN2, HEYL, MFSD2A, HYI, PPCS, LSM10, SF3A3, RLF, NCDN, TMCO2, C1orf216, SLFNL1, TRIT1, EVA1B, AIRIM, COL8A2, BMP8A, PPIE, ERMAP, SVBP, MANEAL, SMAP2, AGO3

Column: 12885_2016_2899_MOESM14_ESM.xlsx-CBS_Amp_Del-Unnamed_6
Genes (265): GPATCH4, PRUNE1, BCAN, FLAD1, AQP10, LCE1A, BNIPL, THBS3, INTS3, PRPF3, VPS72, SCAMP3, H2AC18, HRNR, MCL1, CIART, GJA5, CCT3, UBQLN4, LENEP, S100A12, PPIAL4A, RUMY2, NBPF14, TSACC, ANKRD34A, LCE5A, RFX5, IL6R, INSRR, CFAP141, H2AC21, OAZ3, ATP8B2, TRIM46, PYGO2, NBPF10, CRNN, EFNA1, ARNT, RNF115, CTSK, SPRR1A, S100A2, KPRP, TMEM79, SPRR2D, JTB, LCE1B, CHRNB2, PRCC, H3C15, S100A13, HAX1, S100A4, S100A7A, PSMD4, S100A10, CTSS, RXFP4, TCHH, PI4KB, SPRR2G, SPRR2B, GBA1, LCE2A, ADAMTSL4, VPS45, MEF2D, TDRKH, ECM1, ANXA9, PKLR, ARHGEF2, LCE3D, VHLL, SNX27, MTMR11, S100A9, LCE1F, S100A6, TMOD4, MRPL24, NBPF20, S100A7, PIAS3, LCE1D, KCNN3, DENND4B, FCGR1A, LINGO4, PRKAB2, SSR2, NTRK1, SELENBP1, S100A16, ZBTB7B, NES, DCST2, DCST1, LMNA, METTL25B, PEAR1, GPHRB, RPRD2, S100A5, CD160, SHC1, IVL, ILF2, DAP3, CHD1L, SPRR2A, HAPLN2, TPM3, LCE2D, PGLYRP3, S100A14, LCE3A, SEMA4A, MINDY1, H2BC18, PSMB4, YY1AP1, C1orf56, RPS27, TDRD10, THEM5, TARS2, BGLAP, KHDC4, ASH1L, PLEKHO1, SPRR2F, POLR3GL, SEMA6C, HDGF, PMF1, KRTCAP2, SMCP, RBM8A, BOLA1, SLC50A1, NBPF11, PEX11B, ADAM15, CERS2, TXNIP, LCE2C, TUFT1, OTUD7B, H4C14, ACP6, ANKRD35, LCE1E, GOLPH3L, SH2D2A, FLG2, CREB3L4, CA14, PDZK1, MSTO1, CELF3, NBPF15, SPRR4, GPHRA, HORMAD1, EFNA3, SCNM1, SMG5, CRCT1, HJV, H2AC20, NAXE, MEX3A, ZNF687, LCE4A, LELP1, POLR3C, LCE3C, LTAP1, SLC39A1, S100A11, SV2A, SPRR2E, HCN3, CGN, SPRR1B, APH1A, LCE2B, SF3B4, BCL9, IQGAP3, RUSC1, RAB25, UBAP2L, MTX1, MRPS21, TCHHL1, LRRC71, CHTOP, RORC, SYT11, GLMP, LIX1L, SLC27A3, PIP5K1A, RAB13, PBXIP1, PGLYRP4, ITGA10, FDPS, ISG20L2, S100A3, LCE1C, GJA8, RIT1, CRABP2, NPR1, ARHGEF11, TTC24, NUP210L, LCE3B, RHBG, S100A1, H3C14, ENTREP3, LYSMD1, ANP32E, DPM3, SEC22B, SHE, CRTC2, PDE4DIP, GATAD2B, FMO5, S100A8, SPRR3, MUC1, MRPL9, MLLT11, SLC25A44, FLG, CKS1B, NUDT17, H2AC19, CLK2, GON4L, THEM4, LAMTOR2, UBE2Q1, TIPE2, ADAR, LCE3E, EFNA4, PMVK, ENSA, CDC42SE1, C1orf54, PAQR6, SNAPIN, POGZ, H4C15, H2BC21, SETDB1
